Paper: PMC3063986
Source: Rummagene, which extracts columns of genes from supplementary tables. Genes are given as human symbols even where the study used another organism, and not in the table's order.

Column: ddr035.nxml--Combined_analysis_meta-analysis_of_data_from_MICROS_popgen_and_KORA-F3
Genes (22): ADAR BRD1 CCDC54 CLCN6 CYLC2 DISC1 EPHB1 FGF9 HS3ST2 HS3ST4 KBTBD3 MEIS1 MN1 NPY RUNX1T1 SCG2 STIM2 TENM4 TENT5A TMEM132C TMEM51 WDR59
